Paper: PMC13214025
Gene lists read by software from the paper's tables and supplementary files (Rummagene). Names were converted to human gene symbols, whatever the organism studied; row order is not kept.

Column: pnas.2537965123.sd02.xlsx-cohort_compare-lesion
Genes (244): ACTG1 ACVR1 AHR AKAP9 AKT1 ALK AMER1 ANKRD36C APC AR ARHGAP35 ARID1A ARID1B ARID2 ARNT ASXL1 ATM ATR ATRX BCL7A BCL9L BCOR BCORL1 BHLHE41 BIRC6 BRAF BRCA2 BTG1 CACNA1D CASZ1 CBFB CCND1 CDH1 CDH10 CDH11 CDH17 CDH8 CDK12 CDKN1B CDKN2C CHD1 CHD4 CIC CNTNAP2 COL1A1 COL2A1 COL3A1 CREBBP CSMD3 CTCF CTNNB1 CTNND1 CTNND2 CUL3 CUX1 CXCR4 CYLD CYP27B1 CYSLTR2 DCTN1 DDR2 DDX3X DDX60L DICER1 DIS3 DNMT3A DTX1 DUSP2 DYRK1A EGFR EGR1 EIF1AX EP300 EPHA3 ERBB3 EZH2 EZR FASN FAT1 FAT3 FAT4 FBXW7 FGFR2 FGFR3 FOLH1 FOXK1 FUBP1 GAS7 GLI1 H1-2 H1-3 H1-4 H1-5 HUWE1 IDH2 IL6ST ING1 INPPL1 IRF4 ITK KAT6A KDM6A KDR KIAA1549 KIT KLHL6 KMT2A KMT2B KMT2C KMT2D KRAS LARP4B LATS1 LATS2 LILRB3 LPP LRP1B LRRC4C MAML2 MAN2C1 MAP2K1 MAP3K1 MAP3K13 MAX MED12 MGA MN1 MRGPRX4 MROH2B MTOR MUC4 N4BP2 NBEA NCAM2 NCOR1 NCOR2 NF1 NFKB2 NFKBIA NIPBL NKX2-1 NOTCH1 NOTCH2 NRAS NSD1 PBRM1 PCBP1 PCDH15 PDE4DIP PDGFRB PIK3R2 PIM1 PKHD1L1 POLQ POT1 PPM1D PRDM1 PREX2 PRKD2 PRRT4 PSPC1 PTEN PTPN11 PTPN13 PTPRB PTPRD PTPRK PTPRZ1 PXDNL RANBP2 RAP1GDS1 RASA1 RASA2 RB1 RBM10 RET RFTN1 RHOA RNF213 RNF43 ROBO2 ROCK1 RPL10 RPL5 RPRD1B RUNX1 RUNX1T1 SACK1B SACS SALL4 SAMHD1 SEC16A SETD1B SETD2 SF3B1 SIN3A SKI SMAD4 SMARCA4 SMARCB1 SMG1 SOX9 SP140 SPEN SPHKAP SPTA1 SPTAN1 SRC STAG2 STAT3 STK11 TBX3 TCF12 TCL1A TENT5C TERT TET2 TFDP1 TGDS TGFBR2 TGIF1 THAP12 THSD7B TNRC6B TP53 TPTE TRAF2 TRAF3 TRIM51 TRIP11 TRRAP TSC1 UBR5 UTY WNK2 XBP1 ZFHX3 ZFHX4 ZFP36L1 ZFPM1 ZMYM3 ZNF292 ZNF521 ZNRF3

Column: pnas.2537965123.sd04.xlsx-Sheet_1-Score100
Genes (99): ANLN ARHGAP11A ASF1B ASPM AURKB BIRC5 BRIP1 BUB1 BUB1B C21orf58 CCNA2 CCNB1 CCNB2 CDC20 CDC25C CDC45 CDCA2 CDCA3 CDCA5 CDCA8 CDK1 CDKN3 CDT1 CENPA CENPF CENPK CENPU CENPW CEP55 CIT CKAP2L CLSPN DEPDC1 DIAPH3 DLGAP5 DSCC1 DTL E2F1 EXO1 FAM111B FOXM1 GINS2 GTSE1 H1-5 H3C2 HJURP KIF11 KIF14 KIF15 KIF23 KIF24 KIF4A KIFC1 KNL1 MAD2L1 MCM10 MELK MKI67 MND1 NCAPG NCAPG2 NCAPH NDC80 NUF2 NUSAP1 PARPBP PBK PCLAF PHF19 PKMYT1 POC1A POLQ PRC1 PRR11 PTTG1 RACGAP1 RAD51 RECQL4 RRM2 SGO1 SHCBP1 SPAG5 SPC24 SPC25 STMN1 TACC3 TEDC2 TK1 TOP2A TPX2 TRIP13 TROAP TTK TYMS UBE2C UHRF1 WDR62 XRCC2 ZWINT

Column: pnas.2537965123.sd04.xlsx-Sheet_1-Activated_DC
Genes (49): BIRC3 BMAL2 BMP2K BTG1 BZW1 CCL17 CCL19 CCL22 CCR7 CYRIA EBI3 ERICH1 FSCN1 GCSAM GRSF1 ID2 IL32 IL7R INSM1 KDM2B KIF2A LAD1 LAMP3 LY75 MARCKS MARCKSL1 MGLL MLLT6 MREG NAV1 NDE1 NFKB1 NRP2 NUB1 PLEKHG1 POGLUT1 PPP1R9B RAB9A RFTN1 SIAH2 SOCS2 SPG11 TBC1D4 TNFAIP2 TNFRSF11B TUBB6 TXN TXNDC11 UVRAG

Column: pnas.2537965123.sd04.xlsx-Sheet_1-Migratory_DC
Genes (38): ADCY6 ADORA2A ANKRD33B ANXA3 ARHGAP28 BMP2K CCSER2 CDKN2B CLU CNR1 CNR2 DAP ENO2 EXTL1 FAH GPR52 GYG1 GYG2 HIVEP1 IL15 IL15RA INSM1 ITGB8 NET1 NUDT17 OGFR PCGF5 PHF24 RABGAP1 RNF115 SAMSN1 SERINC5 SLC22A23 SLCO5A1 SOCS2 STAP2 TMEM123 ZC2HC1A

Column: pnas.2537965123.sd04.xlsx-Sheet_1-M1_Polarization
Genes (19): CCL5 CCR7 CD40 CD80 CD86 CXCL10 CXCL11 CXCL9 FCGR1A IDO1 IL1A IL1B IL6 IRF1 IRF5 KYNU MARCO NOS2 TNF

Column: pnas.2537965123.sd04.xlsx-Sheet_1-M2_Polarization
Genes (46): ARG1 ARG2 CCL13 CCL17 CCL18 CCL20 CCL22 CCL24 CCL4 CD163 CD200R1 CD274 CD276 CLEC7A CSF1R CTSA CTSB CTSD EGF FASLG FCER2 FN1 IL10 IL1R2 IL1RN IL4R IRF4 LYVE1 MARCO MMP14 MMP19 MMP9 MRC1 MSR1 PDCD1LG2 TGFB1 TGFB2 TGFB3 TNFSF12 TNFSF8 VEGFA VEGFB VEGFC VEGFD VTCN1 WNT7B

Column: pnas.2537965123.sd04.xlsx-Sheet_1-Angiogenesis
Genes (25): CCND2 CCNE1 CD44 CXCR4 E2F3 EDN1 EZH2 FGF18 FGFR1 FYN HEY1 ITGAV JAG1 JAG2 MMP9 NOTCH1 PDGFA PTK2 SPP1 STC1 TNFAIP6 TYMP VAV2 VCAN VEGFA

Column: pnas.2537965123.sd04.xlsx-Sheet_1-MDSC
Genes (8): CCR1 CCR2 CD33 CXCL2 GRINA IER3 IL1B ITGAM

Column: pnas.2537965123.sd04.xlsx-Sheet_1-Immune_surveillance
Genes (5): HLA-A HLA-B HLA-C MICA MICB

Column: pnas.2537965123.sd04.xlsx-Sheet_1-Immune_escape
Genes (9): ADAM10 CCL5 CD274 CD47 FASLG HLA-G IL10 PTGER4 TGFB1

Column: pnas.2537965123.sd04.xlsx-Sheet_1-Immuno_suppressive
Genes (18): BTLA CD160 CD244 CD274 CD47 CD96 CTLA4 EBI3 ENTPD1 HAVCR2 IL2RA IL2RB IL2RG LAG3 LAYN PDCD1 TIGIT VSIR

Column: pnas.2537965123.sd04.xlsx-Sheet_1-Dysfunctional
Genes (30): AKAP5 CCL3 CD27 CD7 CSF1 CTLA4 CXCL13 DGKH ENTPD1 FAM3C GALNT1 GBP2 HAVCR2 IFNG ITGAE KIR2DL4 LAG3 LYST MYO7A PAG1 PDCD1 PHLDA1 PTMS RAB27A RDH10 SNAP47 TIGIT TNFRSF1B TNFRSF9 TNS3

Column: pnas.2537965123.sd04.xlsx-Sheet_1-Senescence
Genes (10): ADAM10 CBLB DOK1 DOK2 IZUMO1R LAG3 NT5E SERPINB1 SERPINB6 SERPINB9

Column: pnas.2537965123.sd04.xlsx-Sheet_1-Tex-int
Genes (8): CX3CR1 GZMB HAVCR2 IFNG PDCD1 PRF1 TBX21 TOX

Column: pnas.2537965123.sd04.xlsx-Sheet_1-Tex-term
Genes (7): CD101 CD244 ENTPD1 GZMB HAVCR2 PDCD1 TOX

Column: pnas.2537965123.sd04.xlsx-Sheet_1-Regulatory
Genes (10): CUL9 FANK1 FOXP3 IKZF2 IL1R1 IL1R2 IL2RA LAYN RTKN2 TNFRSF9

Column: pnas.2537965123.sd04.xlsx-Sheet_1-Th1_like
Genes (20): B2M BTG1 CXCR3 EEF1A1 GZMK IGFBP3 IL32 IL7R ITGA4 LYAR MT-CYB MT-ND1 MT-ND2 NSG1 PTGER2 RPL3 RPL41 RPS27 TXNIP ZFP36L2

Column: pnas.2537965123.sd04.xlsx-Sheet_1-Th2_activated
Genes (20): BACE2 CACNA1D CCR3 CHDH FSTL4 GATA3 HPGDS IL17RB IL9R KLRB1 LAT2 LMO4 MSRB3 PKIB PPARG PTGDR2 RPLP1 TNFSF11 ZG16B ZP1

Column: pnas.2537965123.sd04.xlsx-Sheet_1-Th17_activated
Genes (20): ADAM12 CCL20 CCR9 COL5A3 CTSH GPR25 IL1R2 IL26 LRP12 MCAM NMU OSTF1 PTPN13 RORC S100A4 S100A6 S100P SMCO4 TMEM167A TMPRSS3

Column: pnas.2537965123.sd04.xlsx-Sheet_1-Th22
Genes (20): AIRE ANXA2 B2M CAPG CCR10 CD52 CRIP1 EMP3 LGALS1 LGALS3 LMNA PI16 PLP2 S100A10 S100A11 S100A4 S100A6 TAGLN2 TMSB10 VIM
